Paper: PMC10227458
Source: Rummagene, which extracts columns of genes from supplementary tables. Genes are given as human symbols even where the study used another organism, and not in the table's order.

Column: Table_2.xlsx-Sheet1-Unnamed_1
Caption: Click here for additional data file
Genes (16): ATF1, ATF3, BACH1, CEBPB, CUX1, JUN, JUND, MAFF, NFE2L2, NR1H2, NR3C1, STAT3, TBP, TF, ZBED1, ZNF175

Column: Table_3.xlsx-Sheet1-Unnamed_1
Caption: Click here for additional data file
Genes (16): ARID3C, ATF3, BACH1, MAFG, MESP2, NFE2L2, NR0B1, NR1H3, NR1I3, SLC2A4RG, TBXT, TF, ZNF222, ZNF556, ZNF746, ZNF814
